Paper: PMC11530610 (part 4 of 5)
Gene lists read by software from the paper's tables and supplementary files (Rummagene). Names were converted to human gene symbols, whatever the organism studied; row order is not kept.

Column: mmc3.xlsx-WGCNA-Unnamed_542
Genes (9): CORO1A CXXC1 FAM47E LAG3 MEOX2 OXCT1 TBCD THEM6 ZMYM5

Column: mmc3.xlsx-WGCNA-Unnamed_543
Genes (9): FBXO4 GNB3 ME2 MRPL57 NDC80 PLEC SEPTIN1 SOSTDC1 STBD1

Column: mmc3.xlsx-WGCNA-Unnamed_544
Genes (9): AHR DLGAP1 ITGAL RBP5 RPL8 SELENOP SEPTIN11 USP12 WDR7

Column: mmc3.xlsx-WGCNA-Unnamed_545
Genes (9): APCDD1 EMB FAM90A1 HDAC9 ITGAM KDSR NBEA SCD5 ZNF16

Column: mmc3.xlsx-WGCNA-Unnamed_546
Genes (9): C8orf33 ITGAX ITGB8 KCTD1 RIMKLB SLC38A9 SOCS6 SUPT20H THAP9

Column: mmc3.xlsx-WGCNA-Unnamed_547
Genes (9): CLEC1A CTDP1 DDX4 ITGAD NHLRC3 PLGRKT SLC10A6 SP8 TPGS2

Column: mmc3.xlsx-WGCNA-Unnamed_548
Genes (9): ADCY7 C4orf36 DMAC1 ELF1 ETV6 GSDME LOXHD1 LRRC70 SLC66A2

Column: mmc3.xlsx-WGCNA-Unnamed_549
Genes (9): FAM234B HSBP1L1 HSD17B11 MAPK4 NAA16 PPWD1 RPS6 SNX20 SPMIP4

Column: mmc3.xlsx-WGCNA-Unnamed_550
Genes (9): C2CD4C DGKH ELAC1 HERC5 HOXA7 NDUFB6 NOD2 SLCO1C1 SREK1

Column: mmc3.xlsx-WGCNA-Unnamed_551
Genes (9): DNAJA1 FAM13A INTS6 JAZF1 KCNJ8 NLRC5 ONECUT2 SHC2 TAF9

Column: mmc3.xlsx-WGCNA-Unnamed_552
Genes (9): ANKRA2 CCL22 KIF21A MYCBP2 SMU1 TPGS1 TSPAN5 WIPF3 ZNF532

Column: mmc3.xlsx-WGCNA-Unnamed_553
Genes (9): ADH1C CCL17 CHMP5 HDAC7 HEXB POLRMT RBM26 SCRN1 SERPINB11

Column: mmc3.xlsx-WGCNA-Unnamed_554
Genes (9): ADGRG5 ANKDD1B BANK1 CCDC102B FGF22 FKBP14 LYLDT1 NUDT2 TPP2

Column: mmc3.xlsx-WGCNA-Unnamed_555
Genes (9): ADGRG3 AP3B1 DHH HCN2 INMT LIG4 MANBA RNF126 SIGMAR1

Column: mmc3.xlsx-WGCNA-Unnamed_556
Genes (9): CMTM2 GHRHR KISS1R PRPH RAB20 SLC9B1 STOML2 THBS4 TMEM259

Column: mmc3.xlsx-WGCNA-Unnamed_557
Genes (8): ADCYAP1R1 ARID3A CXXC4 FMNL3 OXA1L POLR1E PSMB10 STK11

Column: mmc3.xlsx-WGCNA-Unnamed_558
Genes (9): DAZAP1 DPEP3 EXOSC3 INTS12 NCKAP5L PDE1C POU5F2 PRORP SBNO2

Column: mmc3.xlsx-WGCNA-Unnamed_559
Genes (9): ABHD17A AQP6 BMPER CNTNAP3 DPEP2 EFNA2 EGF MAP4K5 SPATA9

Column: mmc3.xlsx-WGCNA-Unnamed_560
Genes (9): ADAT3 AMH CAMK2D DDHD1 FAM174A MATCAP2 MLKL OSTF1 POU6F1

Column: mmc3.xlsx-WGCNA-Unnamed_561
Genes (9): ACVRL1 AMPH CSNK1G2 EXOSC9 PLCG2 RFK SHD TMED7 TMEM260

Column: mmc3.xlsx-WGCNA-Unnamed_562
Genes (9): ATG12 CTSL GLI3 IRF8 IZUMO4 JADE1 PCNX1 SMIM41 UHRF1

Column: mmc3.xlsx-WGCNA-Unnamed_563
Genes (9): C4orf33 CYBA DNMT1 EIF4B HECW1 LVRN PTGR2 SEMA4D SPPL2B

Column: mmc3.xlsx-WGCNA-Unnamed_564
Genes (9): AEBP1 CDKN2D DLST DTWD2 NOAZFP PHF2 SNAI3 SOAT2 ZNF554

Column: mmc3.xlsx-WGCNA-Unnamed_565
Genes (9): FZR1 GPATCH2L INPP4B NACAD PTCH1 RARG RNF166 SNX2 SPC24

Column: mmc3.xlsx-WGCNA-Unnamed_566
Genes (9): ALDH7A1 CACTIN CDC14B FREM3 GEMIN4 HUS1 MAP3K12 RNASEH2A RPS6KA5

Column: mmc3.xlsx-WGCNA-Unnamed_567
Genes (9): ANP32B APBA3 ATXN3 CALCOCO1 DAND5 MMAA PHAX SPNS3 VWC2

Column: mmc3.xlsx-WGCNA-Unnamed_568
Genes (9): ARRB2 C5orf63 DAPK3 DICER1 NR3C2 PDE1B SAMD1 SEC61B TPST1

Column: mmc3.xlsx-WGCNA-Unnamed_569
Genes (9): ASF1B ELN GP1BA MSANTD3 PIAS4 PRRC1 RDH5 TIGD4 WDR25

Column: mmc3.xlsx-WGCNA-Unnamed_570
Genes (9): CINP DDX39A DGKA FHDC1 MAGI2 MRPL50 SCIMP SIRT6 SLC12A2

Column: mmc3.xlsx-WGCNA-Unnamed_571
Genes (9): ANKRD24 CKB HAUS8 HGF ISOC1 NAB2 NIPSNAP3A PLRG1 XAF1

Column: mmc3.xlsx-WGCNA-Unnamed_572
Genes (9): ABITRAM CACNA2D1 CDC42SE2 CLEC10A COXFA4L2 GUCY1B1 PLIN5 TRMT61A WDR62

Column: mmc3.xlsx-WGCNA-Unnamed_573
Genes (9): ACAP1 ARHGEF25 CTNNAL1 DPF1 IL5 SAFB2 SEMA3E SIVA1 TMEM144

Column: mmc3.xlsx-WGCNA-Unnamed_574
Genes (8): IL4 ITPKC NUDT14 PIK3R6 RXFP1 SAFB SEMA3A TXN

Column: mmc3.xlsx-WGCNA-Unnamed_575
Genes (9): APOE B4GALNT1 BSPRY BTBD6 HSD11B1L NPY5R PIK3R5 SEMA3D SEPTIN8

Column: mmc3.xlsx-WGCNA-Unnamed_576
Genes (8): FMN1 GDF9 IGFL2 POLE3 PRR22 RAB3IP TMEM243 TRPV2

Column: mmc3.xlsx-WGCNA-Unnamed_577
Genes (9): ABCB1 BBC3 CBR4 DUS3L LEAP2 PGBD4 PTPRB RAPGEF1 TNFRSF13B

Column: mmc3.xlsx-WGCNA-Unnamed_578
Genes (9): AADAT ATXN7L3B CAPS HSPA4 LGALS9 PIERCE1 RUNDC3B SLC12A6 ZNF541

Column: mmc3.xlsx-WGCNA-Unnamed_579
Genes (9): ADAM22 ADAP2 CDKL3 DIP2C GALNTL6 LIG1 PHLDA1 RANBP3 RPUSD2

Column: mmc3.xlsx-WGCNA-Unnamed_580
Genes (9): EVI2B GDI2 HPGD NUDT4 PDK4 POLD1 RMDN3 SLC25A41 TXNDC15

Column: mmc3.xlsx-WGCNA-Unnamed_581
Genes (9): CATSPER3 DYNC1I1 ELK3 EVI2A KLK10 MCOLN1 SFMBT2 SPINT1 WDR17

Column: mmc3.xlsx-WGCNA-Unnamed_582
Genes (9): ATP5F1C CHST11 KLHL3 KLK11 PNPLA6 SLC25A13 SPATA4 TMEM106A TTBK2

Column: mmc3.xlsx-WGCNA-Unnamed_583
Genes (9): CASP3 CDC123 HNRNPA0 POLR3B SLC4A1 STXBP2 TMEM130 UBE2S ZSCAN29

Column: mmc3.xlsx-WGCNA-Unnamed_584
Genes (9): ACSL1 FMNL1 MAP2K7 PHYH PKD2L2 SSH1 TUBGCP4 ZNF530 ZNF655

Column: mmc3.xlsx-WGCNA-Unnamed_585
Genes (9): ANKRD37 BRD8 MYL4 PDIA3 SEPHS1 TIMM44 UNG ZNF3 ZSCAN22

Column: mmc3.xlsx-WGCNA-Unnamed_586
Genes (9): ACACB BEND7 ETF1 FAM149A METTL2B P2RY11 PCNA TBX21 TRPM7

Column: mmc3.xlsx-WGCNA-Unnamed_587
Genes (9): AP4E1 CYP4V2 DSTN FRMD4A LRRTM2 OPN1SW RILPL1 SKAP1 ZGLP1

Column: mmc3.xlsx-WGCNA-Unnamed_588
Genes (9): CCDC136 GNGT2 HSPA14 MATR3 MGME1 MYO5A PLEKHG4B TYK2 ZNF664

Column: mmc3.xlsx-WGCNA-Unnamed_589
Genes (9): ABI3 BRI3BP CDC37 FLNC GINS1 PRTG SDHA SLC4A9 SUV39H2

Column: mmc3.xlsx-WGCNA-Unnamed_590
Genes (9): ANKHD1 ATG4D MEIG1 MMP17 NEDD4 PHOSPHO1 SMKR1 TPPP TPX2

Column: mmc3.xlsx-WGCNA-Unnamed_591
Genes (9): APBB3 DNMT3B EPX GALNT9 KRI1 PLXNA4 RPP38 SLC6A19 TEX9

Column: mmc3.xlsx-WGCNA-Unnamed_592
Genes (9): CALD1 E2F1 IRX2 KIAA1217 LPO PGAM5 QTRT1 RORA TMCO6

Column: mmc3.xlsx-WGCNA-Unnamed_593
Genes (8): AMER2 CCDC159 CEP250 FAM180A HERC1 MPO SLC25A2 ZNF22

Column: mmc3.xlsx-WGCNA-Unnamed_594
Genes (9): ADAMTS16 DSN1 FLT1 HSF5 PCDHGA11 PLPPR2 PPIB PTN TIMM23

Column: mmc3.xlsx-WGCNA-Unnamed_595
Genes (9): CISD1 DENND2A DPP8 FASTKD3 LIMD2 MAFB PCDHGC4 SLC7A1 ZNF653

Column: mmc3.xlsx-WGCNA-Unnamed_596
Genes (9): CD79B CMBL DDX50 IDH2 MEDAG MYBL2 RELL2 ZNF136 ZNF467

Column: mmc3.xlsx-WGCNA-Unnamed_597
Genes (9): CIB1 GRXCR2 ICAM2 KCNS1 N4BP2L1 OTULINL RARRES2 VPS26A WDR83

Column: mmc3.xlsx-WGCNA-Unnamed_598
Genes (9): CCNA1 FAM241B GDPGP1 HOOK2 MILR1 PLAC8L1 REPIN1 RETREG1 UBE2C

Column: mmc3.xlsx-WGCNA-Unnamed_599
Genes (9): ACTR3B BASP1 FAM20A HDDC3 RGCC SAR1A TCERG1 TRMT1 ZMYND8

Column: mmc3.xlsx-WGCNA-Unnamed_600
Genes (9): AURKA CD300A CDH18 DPP6 MEF2A PPA1 SH3TC2 STX10 THSD1

Column: mmc3.xlsx-WGCNA-Unnamed_601
Genes (9): CABLES2 CC2D1A CD300LB EN2 NPR3 PCBD1 PCDH17 SELENOS SLC26A2

Column: mmc3.xlsx-WGCNA-Unnamed_602
Genes (9): CD300C DCAF15 DCT P4HA1 SLC45A2 SLC6A7 SNRNP25 TCFL5 VIPR2

Column: mmc3.xlsx-WGCNA-Unnamed_603
Genes (9): AKAP8L BIRC7 C1QTNF3 CD300E DCTN4 MICU3 MPG MRPS16 TMTC4

Column: mmc3.xlsx-WGCNA-Unnamed_604
Genes (9): ANXA7 FAM234A GFRA2 LKAAEAR1 PRLR RAB37 RAB8A TMEM255B ZNF300

Column: mmc3.xlsx-WGCNA-Unnamed_605
Genes (9): AP1M1 CD300LF CHCHD1 GM2A LGI3 MIS18A MRPL28 TPPP2 UGT3A2

Column: mmc3.xlsx-WGCNA-Unnamed_606
Genes (9): ADK CDC45 EPS15L1 FAM114A2 MMP14 NADK2 NME4 PHYHIP UNC13D

Column: mmc3.xlsx-WGCNA-Unnamed_607
Genes (9): CEP89 METTL26 PIWIL2 PLCXD3 PRMT5 RANBP1 RPS24 SLU7 SPHK1

Column: mmc3.xlsx-WGCNA-Unnamed_608
Genes (9): ANXA2R CCNG1 DHRS4L2 GRAMD1A MCRIP2 PPP3CC SLC7A4 TMC8 ZMIZ1

Column: mmc3.xlsx-WGCNA-Unnamed_609
Genes (9): C5orf58 CHEK2 GHITM HMGCS1 IL40 RHOBTB2 SRP54 STUB1 USF2

Column: mmc3.xlsx-WGCNA-Unnamed_610
Genes (9): CCL28 CHMP7 CLEC14A METRN MINPP1 PDE6G RANBP17 SEC14L2 TSLIG3C

Column: mmc3.xlsx-WGCNA-Unnamed_611
Genes (9): CD7 KLHDC1 NEFM NNT RNF185 RPP30 RPUSD1 SMIM23 SUPT5H

Column: mmc3.xlsx-WGCNA-Unnamed_612
Genes (9): ARF6 FRAT2 KCTD9 MAP3K10 PELO PIK3IP1 SECTM1 STC2 UBE2I

Column: mmc3.xlsx-WGCNA-Unnamed_613
Genes (9): ADRA1A ARL15 C22orf42 GOT1 KIAA1191 NID2 SERPINB8 TSR3 TTC9B

Column: mmc3.xlsx-WGCNA-Unnamed_614
Genes (9): AKT2 CCNO CD226 CLU CWF19L1 FAM8A1 GNPNAT1 GNPTG RFPL2

Column: mmc3.xlsx-WGCNA-Unnamed_615
Genes (9): BLOC1S2 GZMM HMOX1 IL31RA JPT2 RNF144B SCARA3 SHKBP1 SIX1

Column: mmc3.xlsx-WGCNA-Unnamed_616
Genes (9): ALDH5A1 ARHGAP45 COQ8B FZD3 MCM5 NME3 RHOJ SETD9 TWNK

Column: mmc3.xlsx-WGCNA-Unnamed_617
Genes (9): APOBEC3B EXTL3 GPBP1 KIAA0319 MRPS34 MTHFD1 NPM3 PEAK3 TMEM145

Column: mmc3.xlsx-WGCNA-Unnamed_618
Genes (9): CBX7 ERCC8 GBF1 GPHN NUBP2 RBPMS S1PR4 SMG9 ZSCAN9

Column: mmc3.xlsx-WGCNA-Unnamed_619
Genes (9): ARL3 CLASRP DIMT1 EBI3 EXD2 HAGH PURG SHISA8 ZSCAN26

Column: mmc3.xlsx-WGCNA-Unnamed_620
Genes (9): CENPM FAHD1 PGBD1 POFUT3 PPP1R37 SHISAL2B SLC39A9 STN1 TMIGD2

Column: mmc3.xlsx-WGCNA-Unnamed_621
Genes (9): ARRDC5 DUSP26 MSRB1 RGS6 RIBC2 SFR1 SREK1IP1 SYMPK TRIM27

Column: mmc3.xlsx-WGCNA-Unnamed_622
Genes (9): ADGRA2 CD70 CDK7 GABBR1 GSTO1 GTSE1 MYPOP NDUFB10 PAPLN

Column: mmc3.xlsx-WGCNA-Unnamed_623
Genes (9): ADRB3 CCDC125 CCDC61 CCHCR1 GFER IL17REL PGF SFXN4 TNFSF14

Column: mmc3.xlsx-WGCNA-Unnamed_624
Genes (9): DDX39B JDP2 NHERF2 PPP5C PRDX3 RAD17 RAI2 TACC1 VAV1

Column: mmc3.xlsx-WGCNA-Unnamed_625
Genes (9): ADGRE1 BAG6 INPP5F NTHL1 OCLN PDHA1 PLEKHA2 PRKD2 VASH1

Column: mmc3.xlsx-WGCNA-Unnamed_626
Genes (9): AHSA1 BCCIP FKRP GTF2H2C KIF4A MCEMP1 MLST8 PBX2 SFRP1

Column: mmc3.xlsx-WGCNA-Unnamed_627
Genes (9): DOCK1 ECI1 ERCC6L FCER2 NOTCH4 RIN3 SERF1B SLC20A2 TMEM160

Column: mmc3.xlsx-WGCNA-Unnamed_628
Genes (9): BRD2 CCDC9 CD209 CLXN ELOB GTF2H2 INSYN2A MAGEE1 SERPINA5

Column: mmc3.xlsx-WGCNA-Unnamed_629
Genes (9): CARTPT FLYWCH2 GLRX3 INAFM1 PGK1 PHF1 PRAM1 SNAI2 SYNE3

Column: mmc3.xlsx-WGCNA-Unnamed_630
Genes (8): ALKAL1 BDKRB2 CENPI JAKMIP3 KPTN MYO1F SYNGAP1 UTP15

Column: mmc3.xlsx-WGCNA-Unnamed_631
Genes (9): ARMCX2 CYTH2 ENC1 HHIPL1 ICAM1 RPLP2 RPS10 XKR4 ZSCAN32

Column: mmc3.xlsx-WGCNA-Unnamed_632
Genes (9): BEGAIN GPRASP2 ICAM3 MRPL17 NAA60 PLAG1 POC5 SPHK2 TAF11

Column: mmc3.xlsx-WGCNA-Unnamed_633
Genes (9): AGGF1 BEX4 C19orf38 EIF3F EXOC3L4 FANCE NUDT16L1 PENK SNRNP70

Column: mmc3.xlsx-WGCNA-Unnamed_634
Genes (9): ALG1 KIF26A KLF1 LIN7B PWWP3B STK38 TUB VXN WDR41

Column: mmc3.xlsx-WGCNA-Unnamed_635
Genes (9): ALDH16A1 C6orf89 EEF2KMT FAM151B LYL1 MCMDC2 NIPA1 NUP62CL RIC3

Column: mmc3.xlsx-WGCNA-Unnamed_636
Genes (9): ANKRD34B CMTR1 IL27RA IRF3 NIPA2 PREX2 RPL27A TSC22D3 ZC3H7A

Column: mmc3.xlsx-WGCNA-Unnamed_637
Genes (9): ADGRE5 EYA1 GABRB3 MED25 SAYSD1 SMG1 SOWAHD TMEM9B ZCCHC9

Column: mmc3.xlsx-WGCNA-Unnamed_638
Genes (9): ATG10 CLEC17A LCMT1 LPCAT4 PNKP SBSPON SMIM10L2B TMEM41B UNC5CL

Column: mmc3.xlsx-WGCNA-Unnamed_639
Genes (9): ADGRE3 DLL4 NSMCE1 OARD1 RBMX RDH10 TBC1D17 TEAD1 XRCC4

Column: mmc3.xlsx-WGCNA-Unnamed_640
Genes (9): ADGRE2 C11orf58 CAPN3 CLEC11A HAPLN1 PI15 PNMA6A PRICKLE4 SGF29

Column: mmc3.xlsx-WGCNA-Unnamed_641
Genes (9): CCNH CTU1 DUSP9 PLEKHA7 PMP2 RASAL3 SHF TUFM USP49

Column: mmc3.xlsx-WGCNA-Unnamed_642
Genes (8): ARRDC3 CHMP4C CLDND2 FXYD5 GUCA1B KIF22 MYEF2 RPS13

Column: mmc3.xlsx-WGCNA-Unnamed_643
Genes (8): CD22 CDIPT MMP16 NCR3LG1 RFESD SLC27A2 TBCC TMEM86B

Column: mmc3.xlsx-WGCNA-Unnamed_644
Genes (8): CUL9 HDC HIRIP3 NAT14 RHOBTB3 RIPK2 SERGEF TYROBP

Column: mmc3.xlsx-WGCNA-Unnamed_645
Genes (8): ABCC10 CYP19A1 GLRX NECAB1 PPP4C RASGRP4 SAAL1 ZNF579

Column: mmc3.xlsx-WGCNA-Unnamed_646
Genes (8): C8orf88 CD2BP2 ELL2 FIZ1 GLDN MAP4K1 TJAP1 TSG101

Column: mmc3.xlsx-WGCNA-Unnamed_647
Genes (8): ERAP2 GMFG GTPBP2 LEO1 RUNX1T1 SVIP ZNF48 ZNF865

Column: mmc3.xlsx-WGCNA-Unnamed_648
Genes (8): ANXA2 ARL14EP CEACAM3 GEM RGMB RSPH9 ZNF768 ZNF784

Column: mmc3.xlsx-WGCNA-Unnamed_649
Genes (8): CD79A GIN1 IMMP1L PLEKHO2 SLC25A27 TSPYL5 ZNF580 ZNF747

Column: mmc3.xlsx-WGCNA-Unnamed_650
Genes (8): ANKDD1A C6orf141 MATN2 NREP POU2F2 RCN1 U2AF2 ZNF688

Column: mmc3.xlsx-WGCNA-Unnamed_651
Genes (8): AP3S1 EFHC1 EIF3M HACD3 KCNS2 ORAI3 PLAUR ZNF444

Column: mmc3.xlsx-WGCNA-Unnamed_652
Genes (8): CSTF3 FBXO9 HSD3B7 INTS14 OSR2 PGLYRP1 SEMA6A ZNF497

Column: mmc3.xlsx-WGCNA-Unnamed_653
Genes (8): ABTB2 BCKDK C5AR1 ELOVL5 RGS22 SMAD6 TNFAIP8 ZNF837

Column: mmc3.xlsx-WGCNA-Unnamed_654
Genes (8): APIP C5AR2 KLHL31 PRR16 SNX31 THAP10 ZNF267 ZNF446

Column: mmc3.xlsx-WGCNA-Unnamed_655
Genes (8): C20orf96 CARD8 COMMD9 CYLD KIF7 LMBRD1 LOX ZFPM2

Column: mmc3.xlsx-WGCNA-Unnamed_656
Genes (8): ANGPT1 B3GAT2 CD37 CHD9 FES PHF21A RBCK1 SNX24

Column: mmc3.xlsx-WGCNA-Unnamed_657
Genes (8): AMBRA1 MEGF10 NOP56 RBL2 RCN3 RIMS1 RSPO2 SLCO3A1

Column: mmc3.xlsx-WGCNA-Unnamed_658
Genes (8): CIAPIN1 CSMD3 CTXN3 IL4I1 KHDC1 PCED1A PCSK6 TIMM10

Column: mmc3.xlsx-WGCNA-Unnamed_659
Genes (8): ADAMTS19 CDC50A MED19 POLR2C SIGLEC11 TPSG1 TRPS1 VPS16

Column: mmc3.xlsx-WGCNA-Unnamed_660
Genes (8): EXT1 IMPG1 MMP15 PLCB1 RAPGEF6 SPIB TMX2 TPSD1

Column: mmc3.xlsx-WGCNA-Unnamed_661
Genes (8): ACSL6 BCKDHB CMTM1 MRPL16 RBBP9 SAMD12 SIGLEC9 TMEM204

Column: mmc3.xlsx-WGCNA-Unnamed_662
Genes (8): CEP162 ENPP2 FLYWCH1 P4HA2 PARD6A SIGLEC7 TMEM216 ZNF341

Column: mmc3.xlsx-WGCNA-Unnamed_663
Genes (8): C6orf163 CD33 COL14A1 DAGLA MAP1LC3A NUTF2 SLC22A5 TNFRSF12A

Column: mmc3.xlsx-WGCNA-Unnamed_664
Genes (8): ACSS2 ADCY9 AHNAK GABRR2 HAS2 NKG7 PLA2G15 SOWAHA

Column: mmc3.xlsx-WGCNA-Unnamed_665
Genes (8): FBXO32 MAP3K7 MRPL11 PHLPP2 SHROOM1 SIGLEC10 TRPC4AP USP7

Column: mmc3.xlsx-WGCNA-Unnamed_666
Genes (8): KDM2A LYNX1 PHF20 PNISR RFWD3 SIGLEC8 TVP23A ZCCHC10

Column: mmc3.xlsx-WGCNA-Unnamed_667
Genes (8): ACTR5 FSTL4 GAL PREP SIGLEC12 SOCS1 TMEM170A ZNG1A

Column: mmc3.xlsx-WGCNA-Unnamed_668
Genes (8): EMC8 GSPT1 KANK1 MRPL21 PCBD2 PDSS2 SIGLEC14 SLC35H1

Column: mmc3.xlsx-WGCNA-Unnamed_669
Genes (8): ANAPC15 COQ7 COX4I1 DDX27 HAS1 PITX1 PUM3 SEC63

Column: mmc3.xlsx-WGCNA-Unnamed_670
Genes (8): ARAP1 CTU2 CXCL14 ERI2 FPR1 GLIS3 MICAL1 MTG2

Column: mmc3.xlsx-WGCNA-Unnamed_671
Genes (8): APRT ARHGEF17 EARS2 FPR2 IL33 OSBPL2 SLC25A48 TUBE1

Column: mmc3.xlsx-WGCNA-Unnamed_672
Genes (8): CHMP1A FPR3 FREM1 FRK MRGBP MRPL48 SMIM32 UBFD1

Column: mmc3.xlsx-WGCNA-Unnamed_673
Genes (8): BNC2 COA4 IL4R OGFR OSCAR SPATA2L TRPC7 TSPYL1

Column: mmc3.xlsx-WGCNA-Unnamed_674
Genes (8): ADAMTSL1 ARFGAP1 C2CD3 LILRB3 MRM3 NME5 QPRT SERINC1

Column: mmc3.xlsx-WGCNA-Unnamed_675
Genes (8): CDC23 GMEB2 HACD4 HINT3 INPP5K LILRB2 MAZ SPCS2

Column: mmc3.xlsx-WGCNA-Unnamed_676
Genes (8): ARFRP1 CTNNA1 LAIR1 MOB3B PAFAH1B1 PRRT2 RPS3 TRMT11

Column: mmc3.xlsx-WGCNA-Unnamed_677
Genes (8): ARHGAP18 CLNS1A CYB5D2 LILRB1 LINGO2 MVP MZB1 ZGPAT

Column: mmc3.xlsx-WGCNA-Unnamed_678
Genes (8): APTX LILRB4 PRCP PSMB6 SLC2A12 SPATA24 STX1B TPD52L2

Column: mmc3.xlsx-WGCNA-Unnamed_679
Genes (8): AHI1 CCDC90B IGIP MYORG PYCARD SLC25A11 TMEM150B ZNF512B

Column: mmc3.xlsx-WGCNA-Unnamed_680
Genes (8): CETP CNTFR PERP RNF167 SHISA7 TCEA2 TMEM126B WDR55

Column: mmc3.xlsx-WGCNA-Unnamed_681
Genes (8): DOK4 ESS2 PBOV1 PCDHA1 PHF24 SIRPB2 SPAG7 TMEM126A

Column: mmc3.xlsx-WGCNA-Unnamed_682
Genes (8): ADAT2 DNAJB5 HIKESHI HIRA KIFC3 PCDHA2 PHF23 SIRPB1

Column: mmc3.xlsx-WGCNA-Unnamed_683
Genes (8): CLDN7 CWC15 PCDHA3 PEX3 SIRPG SPMIP8 UFD1 UNC13B

Column: mmc3.xlsx-WGCNA-Unnamed_684
Genes (8): CDH5 EIF5A GNB1L KDM4E LTV1 PCDHA4 RUSC2 SIGLEC1

Column: mmc3.xlsx-WGCNA-Unnamed_685
Genes (8): ARVCF CMTM3 DCUN1D5 MPDU1 PCDHA5 RASSF2 SUMO4 TPM2

Column: mmc3.xlsx-WGCNA-Unnamed_686
Genes (8): ACAT1 C16orf86 CST7 GINM1 NAA38 PCDHA6 TLN1 TRMT2A

Column: mmc3.xlsx-WGCNA-Unnamed_687
Genes (8): FDX1 HCK HRCT1 LCAT LRP11 LZTR1 PCDHA7 TRAPPC1

Column: mmc3.xlsx-WGCNA-Unnamed_688
Genes (8): FDXACB1 GUCY2D HAS3 MAPK1 PCDHA9 RECK SLA2 VIP

Column: mmc3.xlsx-WGCNA-Unnamed_689
Genes (8): BORCS6 CCIN CFAP68 DDX19A LRRC75B MTRF1L PCDHA10 SAMHD1

Column: mmc3.xlsx-WGCNA-Unnamed_690
Genes (8): BPI CCDC144A NKAPD1 PCDHA11 RHBDD3 SHB ST3GAL2 TIAM2

Column: mmc3.xlsx-WGCNA-Unnamed_691
Genes (8): ADA CLDN20 CNTNAP3B EWSR1 MTSS2 NT5M PCDHA12 TIMM8B

Column: mmc3.xlsx-WGCNA-Unnamed_692
Genes (8): ASCC2 MED9 MMP9 PCDHA13 PGM5 SDHD TMEM181 ZNF19

Column: mmc3.xlsx-WGCNA-Unnamed_693
Genes (8): CCDC157 CHST6 EZR PCDHAC1 PEMT PREX1 PTS TMEM252

Column: mmc3.xlsx-WGCNA-Unnamed_694
Genes (8): ADAD2 ATPAF2 C11orf71 PCDHB2 PIP5K1B RIPOR3 RNF215 RSPH3

Column: mmc3.xlsx-WGCNA-Unnamed_695
Genes (8): ACAT2 B9D1 FOXL1 MAMDC2 MORC2 NFATC2 NXPE2 PCDHB3

Column: mmc3.xlsx-WGCNA-Unnamed_696
Genes (8): AKAP10 CASS4 IFT27 PCDHB4 PNLDC1 SIK3 TRPM3 ZNF469

Column: mmc3.xlsx-WGCNA-Unnamed_697
Genes (8): ANXA1 DHRS7B GGA1 HIC1 PCDHB5 PCSK7 RAMACL ZBP1

Column: mmc3.xlsx-WGCNA-Unnamed_698
Genes (8): ANKRD54 PCDHB6 PCSK5 PHLDB1 TMEM11 TRPV3 TUBB1 UNC93A

Column: mmc3.xlsx-WGCNA-Unnamed_699
Genes (8): FRMD1 GNA14 HMBS PCDHB7 PICK1 POLDIP2 SPNS2 ZNF831

Column: mmc3.xlsx-WGCNA-Unnamed_700
Genes (8): CSNK1E ERAL1 NLRP1 PCDHB8 SLC17A9 SMOC2 SORL1 TLE4

Column: mmc3.xlsx-WGCNA-Unnamed_701
Genes (8): ATF4 BCL6B FRMD3 PCDHB16 RGS19 SSH2 TMEM218 WDR27

Column: mmc3.xlsx-WGCNA-Unnamed_702
Genes (8): C6orf120 COA3 DLG4 EI24 L3MBTL2 NTRK2 PCDHB9 SAMSN1

Column: mmc3.xlsx-WGCNA-Unnamed_703
Genes (8): GAS1 PCDHB10 PRR5 PUS3 TANGO2 TBP TMEM101 YBX2

Column: mmc3.xlsx-WGCNA-Unnamed_704
Genes (8): G6PC3 PCDHB11 PPARA RGL4 S1PR3 SNX19 SUN1 TMEM88

Column: mmc3.xlsx-WGCNA-Unnamed_705
Genes (8): ARHGEF15 ERC1 GET4 PCDHB12 ROR2 SLC25A39 TRMU VPREB3

Column: mmc3.xlsx-WGCNA-Unnamed_706
Genes (8): ADAP1 CRYBB1 GRN ITFG2 OGN PCDHB13 RCVRN TRABD

Column: mmc3.xlsx-WGCNA-Unnamed_707
Genes (8): COX19 OMD OSM PCDHB14 PLD6 RHNO1 SCRN2 SELENOO

Column: mmc3.xlsx-WGCNA-Unnamed_708
Genes (8): ECM2 MAPK11 MICALL2 MRPL27 MRPL51 MYO15A PATZ1 PCDHGA1

Column: mmc3.xlsx-WGCNA-Unnamed_709
Genes (8): APOL6 DENND6B FBP2 GRAP GRIFIN LRRC59 PCDHGA2 PHB2

Column: mmc3.xlsx-WGCNA-Unnamed_710
Genes (8): AMZ1 EMG1 NCF4 PCDHGA5 PPP6R2 RNF112 SPAG9 TMOD1

Column: mmc3.xlsx-WGCNA-Unnamed_711
Genes (8): COL15A1 CSF2RB DELE1 FOXJ2 KSR1 LMF2 OCM STXBP4

Column: mmc3.xlsx-WGCNA-Unnamed_712
Genes (8): FRRS1L IL2RB MAGOHB MTMR4 NCAPH2 RBM27 RSPH10B TMEM97

Column: mmc3.xlsx-WGCNA-Unnamed_713
Genes (8): ANKRD61 ARSA CORO6 HEATR6 HEBP1 LPAR1 POU4F3 SSTR3

Column: mmc3.xlsx-WGCNA-Unnamed_714
Genes (8): COL28A1 EZH1 KIAA1958 RAC2 SPINK1 STRAP STS TACO1

Column: mmc3.xlsx-WGCNA-Unnamed_715
Genes (8): C5orf46 C9orf43 CYTH4 ETFRF1 GEMIN8 GLCCI1 RAMP2 SMARCD2

Column: mmc3.xlsx-WGCNA-Unnamed_716
Genes (8): FDXR INTS13 MFNG PSME3 SPINK5 TMEM106B TNFSF15 ZRSR2

Column: mmc3.xlsx-WGCNA-Unnamed_717
Genes (8): ARMC7 CD300LG CDKL5 CRPPA LGALS2 PPFIBP1 SPINK9 TNC

Column: mmc3.xlsx-WGCNA-Unnamed_718
Genes (8): AGR2 HIGD1B HTR4 LAMC3 MIF4GD MRPS35 RPS6KA3 SH3BP1

Column: mmc3.xlsx-WGCNA-Unnamed_719
Genes (8): ABLIM3 APOBEC3A C1QL1 DNAH11 KLHL15 PLPP7 WBP2 YARS2

Column: mmc3.xlsx-WGCNA-Unnamed_720
Genes (8): ABO APOBEC3D EVPL KLHL7 MAP3K14 PCYOX1L RBM10 ZCRB1

Column: mmc3.xlsx-WGCNA-Unnamed_721
Genes (8): APOBEC3G ARHGEF37 CDK16 KPNB1 NACC2 TMEM106C TRA2A UBALD2

Column: mmc3.xlsx-WGCNA-Unnamed_722
Genes (8): APOBEC3H FAM221A NDUFAF8 PDE6A PNPO PTGDS WDR13 ZNF641

Column: mmc3.xlsx-WGCNA-Unnamed_723
Genes (8): CDX1 GRAP2 HOXB2 OXLD1 PRKAG1 SAPCD2 STK31 SUV39H1

Column: mmc3.xlsx-WGCNA-Unnamed_724
Genes (8): GRIPAP1 HOXA2 HOXB3 ITIH5 KMT2D MEI1 MRPL12 RBM22

Column: mmc3.xlsx-WGCNA-Unnamed_725
Genes (8): CELF2 HOXA3 HOXB4 IRGM SLC25A10 TNFRSF13C TNS2 WDR45

Column: mmc3.xlsx-WGCNA-Unnamed_726
Genes (8): CAMK1D HOXA4 KDM5C MCRIP1 NFAM1 PCBP2 SAMD14 SLC36A1

Column: mmc3.xlsx-WGCNA-Unnamed_727
Genes (8): ATP5MC2 DIAPH2 GALNT10 HIBADH ITGA8 P4HB PARVG PPP1R9B

Column: mmc3.xlsx-WGCNA-Unnamed_728
Genes (8): ARHGDIA CHAD COPZ1 MID2 RSU1 SAP30L TAX1BP1 TYMP

Column: mmc3.xlsx-WGCNA-Unnamed_729
Genes (8): ALYREF CIMAP1B CNOT8 CRHR2 HACD1 MBNL3 ORMDL2 PCTP

Column: mmc3.xlsx-WGCNA-Unnamed_730
Genes (8): ANAPC11 CACNB2 KLHDC7B MINDY4 PPP1R2B RPS26 RTL8C SEPTIN4

Column: mmc3.xlsx-WGCNA-Unnamed_731
Genes (8): GDPD1 MALRD1 MRPS24 NAA10 PA2G4 PCYT2 TIMD4 TLR7

Column: mmc3.xlsx-WGCNA-Unnamed_732
Genes (8): BAZ2A GDI1 PLXDC2 PYCR1 RNF145 SPDYE1 TBX2 TLR8

Column: mmc3.xlsx-WGCNA-Unnamed_733
Genes (8): ATP5F1B CENPX FAM50A METTL2A NEBL POLM SH3KBP1 ZBED8

Column: mmc3.xlsx-WGCNA-Unnamed_734
Genes (8): CYBB GABRB2 MRC2 OGDH PLXNA3 PRTFDC1 PTGES3 RAC3

Column: mmc3.xlsx-WGCNA-Unnamed_735
Genes (8): DCAF7 DCXR F8 FBLL1 GPR34 MYO3A NACA PKD1L1

Column: mmc3.xlsx-WGCNA-Unnamed_736
Genes (7): CCDC47 GPR82 GPS1 MBD6 MKX MSX2 UPP1

Column: mmc3.xlsx-WGCNA-Unnamed_737
Genes (7): CDK4 CFP DUS1L LANCL2 SCN4A SIMC1 SVIL

Column: mmc3.xlsx-WGCNA-Unnamed_738
Genes (7): FN3KRP JCAD METTL1 PECAM1 SUMF2 UNC5A WAS

Column: mmc3.xlsx-WGCNA-Unnamed_739
Genes (7): GATA1 MYLIP PHKG1 RGS9 SMCHD1 TSFM ZEB1

Column: mmc3.xlsx-WGCNA-Unnamed_740
Genes (7): C17orf58 CDKAL1 CTDSP2 FZD8 IMPA2 PIM2 ZNF117

Column: mmc3.xlsx-WGCNA-Unnamed_741
Genes (7): ABCA9 CEP76 CRCP DCDC2 FOXP3 RASGEF1A SRGAP1

Column: mmc3.xlsx-WGCNA-Unnamed_742
Genes (7): ALAS2 LLPH RNMT TDP2 TMEM248 TTYH2 ZNF485

Column: mmc3.xlsx-WGCNA-Unnamed_743
Genes (7): CXCL12 GMNN GREB1L GRIP1 KIF19 TRIM74 VSIG4

Column: mmc3.xlsx-WGCNA-Unnamed_744
Genes (7): GDF10 IL2RG PIK3C3 SCGN TRIM47 TRIM50 YEATS4

Column: mmc3.xlsx-WGCNA-Unnamed_745
Genes (7): CCT2 CXCR3 EPG5 FKBP6 HMGN4 LRRC18 RHBDF2

Column: mmc3.xlsx-WGCNA-Unnamed_746
Genes (7): ARK2N CYGB CYSLTR1 MLXIPL NAP1L1 PRSS16 VSTM4

Column: mmc3.xlsx-WGCNA-Unnamed_747
Genes (7): P2RY10 PRCD PRKG1 PTPRQ RELCH STX1A ZNF391

Column: mmc3.xlsx-WGCNA-Unnamed_748
Genes (7): C1QTNF1 CCDC59 DOK6 GPR174 GTF2IRD1 ZNF365 ZSCAN31

Column: mmc3.xlsx-WGCNA-Unnamed_749
Genes (7): BTK GTF2IRD2 RTTN SLC16A3 SUPV3L1 UBE2N ZSCAN12

Column: mmc3.xlsx-WGCNA-Unnamed_750
Genes (7): GTF2IRD2B HLA-A METRNL NDUFA12 NXF3 TACR2 ZNF236

Column: mmc3.xlsx-WGCNA-Unnamed_751
Genes (7): CDC34 COL13A1 METAP2 PPP1R11 TRIM73 VSIG1 ZNF521

Column: mmc3.xlsx-WGCNA-Unnamed_752
Genes (7): ASXL3 BSG CHST3 DOCK11 RPP21 SNRPF SPDYE5

Column: mmc3.xlsx-WGCNA-Unnamed_753
Genes (7): CAMK2G LTA4H MRO R3HDM4 SH2D1A SPDYE16 TUBB

Column: mmc3.xlsx-WGCNA-Unnamed_754
Genes (7): CCDC146 DDR1 FSTL3 SASH3 SLC25A3 VCL WDR18

Column: mmc3.xlsx-WGCNA-Unnamed_755
Genes (7): ACTR6 ADAMTSL5 GSAP HLA-C KCNMA1 POLR2E RAB33A

Column: mmc3.xlsx-WGCNA-Unnamed_756
Genes (7): CD40LG GNAI1 GPX4 HLA-B NUP37 TLE2 ZCCHC24

Column: mmc3.xlsx-WGCNA-Unnamed_757
Genes (7): ARHGEF6 ATP5F1D DMTF1 GIPC3 GRID1 MICA UQCC6

Column: mmc3.xlsx-WGCNA-Unnamed_758
Genes (7): ARHGAP4 FAM174C LDB3 LRRD1 PRRC2A PWP1 TBXA2R

Column: mmc3.xlsx-WGCNA-Unnamed_759
Genes (7): CSNK2B GAMT KRIT1 PLIN4 PRDM4 RENBP SNCG

Column: mmc3.xlsx-WGCNA-Unnamed_760
Genes (7): C19orf25 GATAD1 HSPA1B PAPSS2 SEMA6B TKTL1 UBE3B

Column: mmc3.xlsx-WGCNA-Unnamed_761
Genes (7): ACTA2 ATP2A2 ERVW-1 GAB3 REEP6 SLC44A4 TIPE1

Column: mmc3.xlsx-WGCNA-Unnamed_762
Genes (7): ARPC3 C4A CLIC2 FAS MBD3 NRTN RBM48

Column: mmc3.xlsx-WGCNA-Unnamed_763
Genes (6): C4B CH25H FAM133B GPN3 KLF16 RFX2

Column: mmc3.xlsx-WGCNA-Unnamed_764
Genes (6): ASNS ATF6B C3 CCDC92 SCAMP4 SLC16A12

Column: mmc3.xlsx-WGCNA-Unnamed_765
Genes (6): AGPAT1 ARPC1B BTBD2 NCOR2 PPP1R3C TRIP10

Column: mmc3.xlsx-WGCNA-Unnamed_766
Genes (6): ELAVL1 HLA-DRA MYOF PLEKHJ1 PTCD1 UBC

Column: mmc3.xlsx-WGCNA-Unnamed_767
Genes (6): HLA-DRB5 KANK3 PLCE1 RAN SF3A2 ZNF789

Column: mmc3.xlsx-WGCNA-Unnamed_768
Genes (6): ADAMTS10 CYP3A43 EP400 HLA-DRB1 LSM7 SORBS1

Column: mmc3.xlsx-WGCNA-Unnamed_769
Genes (6): MPHOSPH8 PI4K2A TAP2 TIMM13 ZNF426 ZSCAN21

Column: mmc3.xlsx-WGCNA-Unnamed_770
Genes (6): EEF1AKMT1 HLA-DPB1 MARVELD1 SLC39A3 STAG3 ZNF846

Column: mmc3.xlsx-WGCNA-Unnamed_771
Genes (5): COL5A3 RXRB SAP18 SFRP5 SGTA

Column: mmc3.xlsx-WGCNA-Unnamed_772
Genes (6): LOXL4 MICU2 MRPL54 NUDT3 S1PR2 WASL
